Source: Rummagene, which extracts columns of genes from supplementary tables. Genes are given as human symbols even where the study used another organism, and not in the table's order.

Genes (9): CSF1R, IKBKG, IRS1, MAP2K2, MCL1, PKN2, PPP2R5C, RBL2, SOS2
Column: v1.xml-Table_1-Pi3k-Akt_pathway

Paper: PMC7002219
